Paper: PMC4073284
Source: Rummagene, which extracts columns of genes from supplementary tables. Genes are given as human symbols even where the study used another organism, and not in the table's order.

Column: elife02734s002.xlsx-Sheet1-Supplementary_file_2_mRNAs_changed_upon_RBM47_reintroduction
Caption: respectively, in cells expressing the wild type RBM47 (Figure 6C, Figure 6—figure supplement 1A,B; **Supplementary file 2**)  mRNAs changed upon RBM47 reintroduction.DOI: http://dx.doi.org/10.7554/eLife.02734.020
Genes (188): ZNF75A CBX1 GMPR2 SYS1 POGK MCM7 NAT10 RRP1B WNT7B FAM171A1 PEX11B HERPUD2 VPS26C GJA1 EXOSC10 GLOD4 ILF3 POLR3D DNMBP NSD2 CASP7 DERA YPEL5 AUH XPO5 PWP2 FANCG TFAP4 SRF PRKCH GAS6 KHSRP NAP1L4 LHFPL2 EPB41L4A PACC1 KAT7 CIAO1 MXI1 LMNB2 COA5 TCOF1 SFPQ BEST1 MAP7D3 NCAPG2 MCM3 SLC2A1 EXO1 CHMP1B CYRIA PABPC1 TMEM50B PIP5K1A SDHAF4 GNPDA1 TGFBR2 BNIP2 CDK2 SLC35D2 SLC50A1 CCNJL BKGD TTF2 TLCD2 PSPC1 DIS3L CXCL8 STAMBP DCLRE1B MAP1LC3B2 PAXIP1 KLC1 TSR1 FAM120A MAP1LC3B KIFC1 CEP170 HMGCL MYBL2 MAP3K8 STX3 NUCLEOLIN SORD OSBPL2 NRBF2 WDR5 TMEM9 DKK3 HACL1 SDSL KCNJ15 HP1BP3 SLC29A1 BUB1 SLC43A3 CASC3 DPH3 DLC1 SSRP1 CAT IFNGR2 NICN1 CENPO SLC35B3 NMRK1 CCRL2 PKP4 GABARAPL1 SAT1 IL24 HBP1 PRPF4 SPHK1 TUBB1 RAMAC FANCA GID8 IRS2 ADNP2 RALB MTCL1 CDCA5 NUP133 SARAF NHERF1 PDCD7 SARDH MIA2 BTG1 PROCR SDCCAG8 TOR1A TNFSF10 ARL2BP TTPAL DKK1 ARFGAP3 ALG2 SLC35E2B SLC20A1 HNRNPM PYGL FRZB CDCA7L F3 BMS1 SF1 KHDC1 GTPBP4 IFT74 SLC16A6 ABCD4 C17orf58 RPA1 DAZAP2 SQSTM1 SLC31A2 MSMO1 ZFP69B ACOX3 CPSF7 SMIM20 RUNX1 S1PR1 MED29 NDUFAF1 TFDP1 PLA2G4C ALDH18A1 KDM1A NFIA SDR16C5 HTATIP2 MRNIP CUL1 MAGED2 STYK1 CBR1 AMDHD1 SUPT16H HEMK2 PUDP CSNK1A1 PLIN2 AMER1 PNRC1 GLB1

Column: elife02734s001.xlsx-supplemental-Unnamed_1
Caption: RBM47-bound excluded CA exons were identified in a total of 84 genes (Figure 5B; **Supplementary file 1**)  RBM47-bound alternatively spliced exons showing RBM47-dependent ΔI ≥|0.2|.DOI: http://dx.doi.org/10.7554/eLife.02734.019
Genes (83): MT1E TMEM182 RNF138 MAP3K7 GTF2H1 TNC FLNA GRB10 KIAA1217 LIMCH1 SENP6 ADGRF5 ATP11C EXOC1 CCR6 HYCC2 NAA16 MAGI1 BLOC1S6 PRRC2C C19orf12 BPTF PPP1R12A ARHGEF12 MYO6 MARK3 KMT2E ADD3 DDHD1 ERBIN SLC10A7 CD44 ZBTB33 MDM4 DIAPH2 TLR4 CYRIB USP10 FNIP1 ATG13 PALM2AKAP2 SUCO SLMAP CLDND1 FBXL13 RO60 SEC31A GLS ZNF195 MAP2K7 CDC14B THAP5 PBRM1 CD46 ORC3 NFATC3 SDR39U1 POLK ARHGAP5 MBNL1 TRAPPC13 SPAG9 NDEL1 PACRGL TVP23B SLK CSPP1 TUT7 PARP8 ZNF514 CLIP1 SLC30A6 TTC3 KIFAP3 VPS29 L3HYPDH USP53 ATG12 WDFY3 PLOD2 SH3YL1 SYTL4 REPS1

Column: elife02734s003.xlsx-Updated-Unnamed_1
Caption: binding partners with >100 tags per transcript (total tags in BC2 tags ≥10 clusters; **Supplementary file 3**)  RBM47 bound transcripts.DOI: http://dx.doi.org/10.7554/eLife.02734.021
Genes (2469): ARHGEF28 TMEM248 PVR ZNF770 ENAH MINDY2 ELAVL1 BECN1 CCDC47 SAMTOR EID1 PTBP2 YME1L1 IFNAR1 SLC39A10 QPCT GATAD2B BNIP3L NBEAL1 TGFBR1 CHIC1 SLC38A2 POLR2A RNF149 NUCKS1 EIF3A AP1S3 SDCBP DNAJC13 PIK3C3 PITPNB MIMS1 PSAP TMEM192 PUM1 SHOC2 EPB41L2 YIPF4 ARK2N NIPA2 TTC33 CAP1 CHMP5 ROBO1 NTN4 MDM2 UHMK1 TTC3 DUSP3 ADIPOR2 ZC3HAV1 HMGB2 PPP3CA ZNF571 KPNB1 DDAH1 HNRNPD IDI1 APAF1 CEP170 HNRNPA1 PPP3R1 STOM NSD3 SLC2A3 ZBTB41 KIF3B ZNF585A RPL15 KATNBL1 LRRFIP1 ARPC2 CCDC50 GXYLT1 ADSS2 NFE2L2 KHSRP SSH2 TAPT1 PCNX4 SEPHS2 NIFK FBXO11 PPP4R3B ZFAND1 UTP25 PDGFC NUDCD1 GINM1 LDHB AMMECR1 XRN2 TMEM33 INTS2 SNX18 DDI2 STRIP2 HSPA8 MYO1B BLTP1 HSD17B12 H2AZ1 TGOLN2 OSBPL9 PTPN11 THBD OGA LRPPRC MAGT1 DCP1A UBP1 CAV2 SLC50A1 SUSD5 RUNX1 XPO4 MAP1B OSBPL8 ESYT2 CDK17 UTP14C AFF3 CHD9 TGFBR2 TRA2A PAQR5 FBXO45 ATP6V0A2 ASH1L NEGR1 LMO4 YPEL5 UBE2Q2 PHF6 PCNP CNOT4 NBR1 ADI1 EFCAB14 TMEM245 HDAC9 PUM2 SAMD12 ACBD5 DCTN4 TRIM8 NFE2L3 TMEM38B MTX3 GNAI1 CPEB3 MRPS30 AFDN EVI2A DDX3X ZC3H12C POLR2B ZMYND8 PTGS2 PKP2 SUSD1 RAB11FIP2 ALCAM EPB41L4B DUSP1 ELL2 GCNT1 SEC14L1 WDR48 MYO6 TANK MBNL3 ZC3H14 HNRNPH1 GBP3 CDC27 CBX3 SOS1 WDR36 PRKDC LPXN RAB31 ANKLE2 CHM MAP3K1 TENT2 DAZAP2 SLC35F6 SKI CKAP2 ZMYND11 RELL1 PATL1 PURA LIFR ANOS1 SPRING1 SEC62 BLOC1S6 EIF4G2 ABHD13 SLC30A7 MESD PKM ARL6IP1 SNX6 PABIR2 ST8SIA4 SCAMP1 TCERG1 ERLIN2 TRIAP1 EMC1 CYP20A1 ZNF507 PEBP1 SELENOT PTPN1 NCOA6 PELI1 ITCH BTN2A1 TMOD3 NUP160 MBNL2 KATNAL1 BCAR3 DMTF1 PANK3 NKRF VPS35 WNK1 ECT2 TMEM167B EXT1 SRP72 GOLIM4 TOM1L1 C18orf32 RAI14 UBFD1 DNTTIP2 AREL1 TFG NAP1L1 TOB1 TMED4 ZYG11B SPTLC2 YWHAZ LAMP1 OSMR SNX24 KBTBD8 ABI1 ADAR RALGAPB CSDE1 KLHL28 ASPH BTAF1 PIK3CB PNMA1 DDX21 THBS1 LSM14A ICMT RRM2B PAN3 CASP7 SS18 ABL2 WDFY1 VCPIP1 MARCKS UGCG NR2F2 SYNJ2 CUL4B LPCAT1 TNFAIP1 ITM2A ANKS1A NPEPPS FAM135A WDR35 PAPOLA PTGES3 RIOK3 GCNT2 TSN DYNC1LI2 KIDINS220 GRAMD2B STT3B TRAM2 MAPKAPK5 BLTP3B ARID5B GJA1 MITF SPTBN1 DCUN1D4 CNOT1 PFN2 GNA13 NLK SEMA3C PLAT GRPEL2 PAQR3 AAK1 CAPZA1 SEC24D FBXO28 VTA1 WSB1 CHST3 FZD5 NUDT12 SPPL2A AFF1 BPNT2 HNRNPK KPNA4 HEXIM1 MORF4L2 NT5C2 NEK7 IFI16 HLA-B XPOT SEC24B TMEM131 NAB1 MAN1A2 SLC39A9 EMP1 YTHDF1 SLC35B4 SUMO3 MUC15 PPP1R2 DENR DLD UBASH3B PKIA NXT2 ERO1A SLC20A2 ZFAND6 ZNF804A PRKCA YTHDF3 IGFBP7 ASB1 USP24 CLTC EI24 KDSR ATP6AP2 OAZ1 TNFRSF10B ATL3 ELOVL5 NPTN UTRN OTUD6B EXOC5 KMT2C DNAJC16 ARL6IP6 USP33 CELF1 PDE12 CCNH PAPOLG F2RL2 IFIT2 CTNNB1 ATP6V1G1 DRAM2 YOD1 KCTD9 LAPTM5 PTDSS1 GANAB LBR DIS3 GEN1 PKN2 OSBP NABP1 SMARCE1 HYCC2 RCOR3 TRIM33 IFIT5 LMO7 VPS26C ATP6V1A SORT1 AFTPH PLAC8 SCARB2 RAB22A PMAIP1 ARHGAP35 BNIP3 OAT PHTF2 MTDH MIB1 GOSR1 ITGA1 TMTC3 SRPRA SBF2 NUS1 MAPK1IP1L DRAM1 ATP6V1C1 TSEN15 TDP2 CCSER2 APC CCT3 RRAS2 RSF1 NAV3 SATB2 GNE GCLC OSTC LIN54 KMT2E NFYA MEST CCT2 SGMS2 ARPC5 SF3B1 ARSK ST6GAL1 RAB18 HSBP1 GOLPH3 TGFBR3 KDELR1 ZNF462 SLC36A4 BBS10 ABI2 GRB2 SPIN4 AP5M1 MCU PPP1CB CSNK1A1 GNB4 ATP1B3 ABCE1 TXLNA TIPARP UFM1 CEP120 RBAK RAC1 TBC1D15 KIF20B ECPAS COMMD8 SLC71A2 TMEM87A XBP1 SP1 PDIA6 GALNT4 SENP6 GALC PTPRG CCNC PLS3 EPDR1 RABGEF1 SLC35B3 MRPS16 SEC61A1 ANKFY1 CRADD KDM2A FBXW2 TRDMT1 ITGA2 USP22 FAT3 PMP22 ESF1 UBA3 SEPTIN10 DDX47 IFRD1 PHTF1 RP2 CD44 TMBIM6 DNAJC3 FEM1C CMTM6 UBE2D3 ZNF655 SAP18 DEGS1 AMIGO2 ARMCX2 ORMDL1 TOPORS AP2B1 CEBPG POLR1F CTTN TMEM230 PRPS2 SCP2 METTL9 CALCOCO2 SNRK SRSF1 ENOPH1 NIPAL3 IRS1 ADORA2B TAB2 NUP43 ICAM1 LHFPL2 ZDHHC6 MED21 MXI1 CANX ACBD3 ELF1 CLDN12 TAF8 THAP1 STX16 FAM168B ALDH9A1 CCDC93 ETS1 ZXDB RCN1 CITED2 SMAD2 IKBIP EFR3A BLTP3A ARID4B FBXL3 CXCL8 PCMTD1 SLC41A1 USO1 PABPC1 WDR43 CCND2 ZNF326 PRELID3B MEX3C BICD2 GLIPR1 FAF2 APPL1 TMCC3 IGFBP3 TGFB2 B4GALT5 SDE2 SLC35A3 RPS23 SOD2 FAM20B PSMD12 PRRC2C FNIP1 AGPAT5 NIPBL ATG5 HNRNPA3 YWHAH CUL4A PA2G4 HBEGF CFL2 PTK2 CPNE8 IMPA1 HNRNPA0 ZFAND5 RBPJ SOWAHC FHIP2A VANGL1 USP38 PUS7L CERS2 BMI1 RO60 WAPL CLGN SIRT1 SUZ12 NSD1 ZEB1 CDKN1B DPY19L3 C5orf22 METTL15 MARCHF6 CSTF2T HMGN4 GNB1 CMKLR2 RTN4 ATM TAF9 STK38 HOMER1 PDIA4 TXNIP SRRM2 RSBN1 ACSL5 ALG2 RAB1A RAPGEF6 UBQLN2 SCYL2 HECTD1 JUN APBB2 CPSF6 ARL1 RLIG1 MAP1LC3B COPB1 SLC31A1 ZNF217 EDEM3 NUDT21 ATG12 BSG B4GALT1 WASL SLC2A1 FMNL2 PABIR1 ZNF292 WWTR1 SERPINB9 GLTP SERPINH1 MCL1 MBOAT2 SPART ATXN2 IL13RA1 INSIG1 ABCD3 SNX25 N4BP2L2 SERPINE1 PCBP1 MFSD1 ZNF22 SLC39A8 MRPS10 RNMT FUBP3 KIF5B YIPF6 RAN COL8A1 PIGK NUAK1 GOPC SMNDC1 PTPRE SEC24A DR1 GTF2H1 NCOA3 SF1 PCGF5 IPO8 PRKD3 MBP TMCO1 PSME3 XK RAB5C SCAF8 SC5D RSU1 PRKCE APP PAWR PTX3 DAB2 ZCCHC14 TRAK2 RPL31 UBL3 HIPK2 ATP11C DKK1 PAIP2 WDR44 PRPF38B EEIG2 TGFA DCAF10 C1orf52 BTBD1 JKAMP SLC71A1 NIPAL1 SENP2 MED13L GDE1 CLOCK FBXL5 SPAG9 CLN5 NDUFS1 SOX9 WDFY3 TMEM170B SNX9 CREG1 SLAIN2 ZDHHC17 H2AZ2 OSBPL3 RNF138 ACADM TXNDC12 ZFAND3 PRKAA2 PHF3 STYX LRP11 PCMTD2 CYBRD1 DCBLD2 ABHD17B NDC1 SELENOF MPC1 VHL AASS SRSF11 OLA1 CHMP1B CCNG1 KIF3A ANGEL2 MAPK9 FKBP1A F2R FTH1 SON PHF20 CNBP OXSR1 SERPINB2 LAPTM4A EIF4B DMXL1 ACO1 PPP2R5E EEF1A1 HSPA4 CYCS HS2ST1 ATF2 CTBS ARHGAP21 ZBTB21 ABHD6 DYRK3 COX7A2L FGD6 FERMT2 GATAD1 KBTBD2 PAICS PTEN VDAC1 EIF2S1 FTL CAPZA2 ACSL3 TMED10 HYCC1 LAMC2 ARHGEF12 NPAS2 ME1 SH3D19 B4GALT6 MZT1 SBNO1 EIF5B STARD4 ARL5A NDFIP1 TPM4 PSMD5 SNAP23 TMEM39A MAN1A1 UBE2A CNOT8 EIF3J SLC31A2 SLC11A2 PGRMC1 PREPL INSIG2 TNRC6A KPNA6 STARD7 HYOU1 PDP1 TACC1 LCOR CTNNA1 RPL5 CHORDC1 MARCHF7 PPP3CB YWHAG IPO7 ZDHHC21 WASHC4 PABPC3 TIMP3 APOL6 EOGT RDX SUN1 ZC3H11A KHDRBS3 AKIRIN1 REV3L RSRC2 SLC30A6 NNT SPCS1 LRRC59 TOR1B RANBP9 ANKRD17 LAMP2 PPIL1 DNAJB9 CHD6 ACTB SGCB CUL3 KCNQ5 UBE2V2 ZNF460 RMND5A THBS2 TMEM263 AOX1 FEZ2 RNF139 FAR1 MYOF IFNGR1 SLC7A5 PNRC2 C1GALT1C1 LDLR SLC39A7 MINPP1 NOTCH2 TMEM181 TIPRL MCFD2 PCMT1 RHOBTB3 NARS1 TCF12 DDX6 CRYBG3 POLK NIPA1 CARNMT1 CBL DBT ANKRD46 ACVR1 OSTM1 MAMDC2 HNRNPA2B1 BRD4 CEMIP2 MDM4 PROSER1 RNF144B STMN1 ELMOD2 GTF2A1 ZBTB6 MIER1 S100A6 NUP50 EGR1 ACTR3 DNAJA1 NOC3L GHITM NT5DC3 RBM27 DYRK1A RAD23B PGK1 SPINT2 CHPT1 CA13 SLC25A32 FRMD6 LYPLAL1 CDCP1 ATF7IP STRN NFAT5 IGF2R MANEA SNX3 CLCN4 PAM BIRC3 ENC1 LIPA SDC4 ABHD3 ATP1B1 RAP1B DCP2 ATP1A1 ATF6 JAG1 MED23 ADGRF5 TMEM267 SSR1 RANBP2 PPT1 OPA1 SLC19A2 ADD3 AP3M1 BLOC1S5 RAP2A CRK OXR1 CHSY1 ZDBF2 SPIRE1 RAD21 EPG5 NPAT PPP6R3 DNAJB4 LUC7L2 PRNP ACER3 API5 RNF169 TSC22D1 LYN RNF103 STARD3NL CYRIB DOCK5 MYC PTER PURB CALR FOXK2 TMPO PAPSS2 PLP2 SLC5A3 SLC35F2 STX6 ATXN7 DDX18 GATA6 PCNX1 DUSP6 ACTG1 LNPK NSD2 ZNF706 SLC35A5 BFAR PDZD8 ZNF207 USP37 ZNF654 TMEM41B PHF20L1 ARSB GDI2 TWSG1 HSPA9 TMEM65 C1orf198 MRS2 PPP2CB PRKCI CDKN1A TMED5 SLC4A7 KCTD12 LAPTM4B SNTB2 ANTXR2 PTBP1 ATXN1 ZNF24 KLF3 MAP3K2 ABRAXAS2 FMR1 ACVR2B CCDC82 MEGF9 TEX261 WWC2 DIPK2A ITPR2 SCOC SLC17A5 LYSMD3 PGM2 GPD2 PAFAH1B2 CMPK1 TAOK3 MOSPD1 TPBG STAM2 DUSP11 EIF2AK2 USP53 CEPT1 EIF5 DCK HNRNPR COX15 RAB10 SOAT1 ENDOD1 DNAJC24 ANO6 HM13 ANKRD13C USP1 C1GALT1 FSD1L TOMM20 SPRED2 CD47 WAC ARCN1 SOS2 AMD1 PHC3 TRIM37 TNPO1 PRXL2A CHML PCBP2 DDX5 RAB23 ATP8B1 SMAD5 FUT8 AZIN1 SNX13 USP47 TPD52L2 TNKS2 NCOA4 AK2 VEGFC COPA HERPUD1 MGAT2 ASAP1 ACTN4 CNIH1 VKORC1L1 TMX3 LEPROTL1 ITPR1 ZNF697 SRSF7 AGFG1 TRMT13 MLEC CEP57 ERLEC1 TMEM50A CLIC4 C5orf24 MIA3 WDR1 DLAT UBLCP1 CRYZ FAM177A1 HNMT MIER3 HLA-E UBE2B TMEM185B TICAM2 CCT6A PGRMC2 E2F3 TES ACP1 TOR1AIP2 B3GNT5 MKLN1 PELI2 UCHL5 WLS SASH1 GPBP1 ANXA3 ETNK1 CSNK1G3 CPLANE1 ITGA6 IREB2 RBM47 ESCO1 ZNF638 ACOX1 CHRAC1 SDC2 ACAP2 ZNF800 HRH1 CANT1 TASOR HINT3 CXCL1 SETD5 ADK PDCD4 BASP1 ZNF260 PPP4R3A RAB3GAP2 UBR3 DNAJB11 ADGRL2 SRSF5 SMC4 NFKBIZ CXCL2 ARF4 PTPRF VPS37A SH3BGRL LPP NIBAN1 BTBD7 ZNF106 ADO SKA3 HNRNPU SDHD PRKAR1A RABL3 CCT5 PIK3CA FLNB LDHA DPYSL2 MAK16 G0S2 TMEM135 ARHGAP18 ITPRIPL2 ZMIZ1 IBTK PDIA3 DHX15 ARL4C GM2A PTP4A2 CALM2 EXOC8 CNOT6 YWHAQ FAT4 CAVIN2 BIRC2 EBAG9 EP300 GNAQ LITAF SRSF6 TRIM25 RC3H1 SH3BP4 RAPGEF2 AKAP10 ELK4 SQSTM1 FAM199X TAF1D AP1G1 ARFIP1 RBBP6 PPP2CA BMPR2 FXR1 FNIP2 RAP2B LEMD3 ARHGAP12 SYPL1 TOMM70 ASAP2 JRKL KIAA1586 USP14 TSNAX NEMP1 HMGCS1 MTHFD2 SPTY2D1 SACS EIF2S3 ARMCX1 UBXN8 EHF PRKAB2 ZBTB11 ERP44 MTPN CAPN2 URI1 PRPF40A RPN2 TSPAN3 LYPLA1 IL6ST AP3B1 PTPRJ BRWD1 ETF1 CDC42SE1 HAPSTR1 KMT2A FBXW11 ZBTB38 UBE2Z ENPP4 LIG4 FBN1 SUDS3 FAM8A1 VIM SUMO1 UBE2D1 IRS2 CAV1 EHBP1 EDEM1 HDAC2 DPY19L4 CBX5 IGF1R SRSF8 EAF1 RAB3GAP1 SETD7 GPX8 TM9SF3 PBRM1 MTMR10 PPTC7 CUL5 TMEM154 LAMTOR3 LOX EML4 PIKFYVE TM9SF4 CGGBP1 PNN DNAJC10 NET1 STX3 OGT RAB5A SCPEP1 CAB39 TMEM123 HSDL2 RNF38 SMARCAD1 RCAN1 GGNBP2 ARL6IP5 UBE2K PPM1B CDC42BPB STT3A SMIM15 SH3GLB1 ZBTB33 RAB11A REEP5 SAMD9 MAP4K5 MACIR TOR1A FOXJ3 UGT8 IL1RAP PPP4R1 TLR4 MAT2B PSD3 ADAMTS1 CLCN3 P4HB VCL KCTD3 STK4 FN1 CCAR1 UBE2J1 WDR26 G3BP1 AXL TNFSF15 TAPBP LIMD1 CREB1 BACH1 LARP4B CRY1 SKA2 RCN2 RBM3 NUFIP2 PAG1 M6PR FAM3C SLC35F5 RDH11 ZRANB2 PPP1R15B RBMX PHLDA1 TARS1 SERBP1 TRMT5 ARIH1 HIPK3 RNF44 NAV2 GPR180 ISCU SMC5 CRIM1 MPZL1 TMED7 KIAA1191 DESI2 DENND6A DCUN1D1 EXTL2 IRF2BP2 MGST1 HSPH1 SWAP70 H2AC6 TMEM59 ELOVL6 DHCR24 RNF145 CHERP NT5E CD55 PRKAG2 ZFP91 HMGA2 KRR1 JMJD1C HSD17B11 ABLIM1 SCD5 XIAP VMP1 SH3RF1 UBE2D2 HNRNPAB PEAR1 EIF4E CFAP97 SMC3 NHLRC3 EIF3H TMEM144 CTSO RCOR1 ADNP TTC14 CPEB2 AGO2 VEZT XRCC5 HNRNPF RIMOC1 CNEP1R1 PPP2R3A SARAF SMC1A LAMB3 PTPN14 PPFIBP1 SAR1B TMED9 SH3TC2 NRP1 USP32 ATL2 NF1 MTMR2 ARF6 SGCE USP10 PPIP5K2 SLC30A5 P4HA1 H1-0 ITM2B CCPG1 RHEB REEP3 ARFGEF1 PDS5A CCT4 FUBP1 HMGCR MARS2 HSP90AA1 TIMM10B EIF2A DNAJA2 LARP1 SCRN1 CORO1C BRPF3 VAPB DPM1 SLC37A3 RAB5IF ROCK2 TWF1 CACUL1 E2F7 ATP2B1 CCN2 GNG12 PPFIA1 FYTTD1 RIF1 LRRC58 DSC2 ASXL2 RALA PEX13 VAPA TNFAIP3 BCCIP CTNND1 GOLM2 ARL13B TMF1 LMBRD2 GSK3B RBM12 PPM1K DYRK2 GADD45A WSB2 STX17 GLCE UBR5 TXNRD1 CILK1 ZKSCAN8 TCP1 TAX1BP1 CEP20 OTUD4 TMX4 MMP1 LCLAT1 BCL10 CCDC126 IGF2BP3 ZFP36L2 ATAD2 ATE1 MOB4 GALNT7 PI4K2B ZBTB4 NUCLEOLIN PANX1 CERS6 LIMA1 FBXO8 ATP2A2 EPS15 VPS26A ANTXR1 CTCF PPP1CC FRS2 SPAST BROX TRIM44 CCDC117 CHD1 FAM76B ALG13 ADAM9 GOLM1 RBM12B TMEM209 STAT3 UBQLN1 TAOK1 RICTOR RAP2C GPR107 YIPF5 ZNF185 ATXN3 KLF5 MOB1B YWHAB RABGGTB CD164 KCMF1 PTPRM SLC30A9 NIN NFE2L1 UBE2E1 SGPP1 SLC25A36 ABHD10 SMAD4 PIP4K2A PLEKHA1 CLDN1 HSPA13 RTCA VAMP4 AHNAK MAPRE1 CPEB4 SLC35G2 CYP51A1 TMEM14C DIDO1 EXT2 AZI2 CYP1B1 MTMR6 BAG5 LRP12 MYNN NONO SNX19 SET STAM SLK SMAP1 TMEM64 ENPP1 OSGIN2 SAR1A CTSC RDH14 LIPH YWHAE VAMP3 C1D ODC1 ZFHX3 H3-3B YTHDC1 CAAP1 SEC31A CDK6 SOCS4 HDLBP HERPUD2 CTSL KLHL8 FBXO34 PODXL STS P3H2 TULP4 CDC42 STX7 SCAF11 LATS2 SEC23IP PALS1 ITGAV KHDC4 IL1B G3BP2 MET NUP153 LIN7C CDC5L NAA30 HTATIP2 SRPK1 ARL14EP IGFBP1 SPARC SAMD8 CACYBP DPY19L1 RYBP TMEM9B SLC60A2 MAPK1 CBFB LRP6 CD46 DDX60L SERTAD2 ERLIN1 LTAP1 INO80D RASAL2 EZR FAM120A HIVEP2 GOLPH3L GCLM ARHGAP29 NUP54 DAD1 SEC22B CCDC6 UXS1 MGA CNN3 NR3C1 TNFRSF10D EPB41L3 LEPROT DEK PROS1 NR2C2 LRATD2 SLC25A24 ZBTB44 SYAP1 RPRD1A PEG10 DCTD LUC7L3 SENP5 SMC6 TAF5L RPE UBE2W MRPL19 ATP10D ZHX1 PRDX3 POLR3G BLOC1S2 EPM2AIP1 PTTG1IP TANC2 ENTPD7 TAF2 MRPS35 ASAH1 SUCO MARK3 PRDM4 MATR3 ETAA1 SHISA2 SERPINB8 MERTK VPS13A NCOA7 HACD3 ELK3 GOLGA4 POMP WDR20 ZNF281 COL4A1 TMBIM4 FCHO2 PARD6B HIPK1 LPAR1 MED1 TMEM167A HSP90AB1 THRAP3 MAPK8 TFAM QKI ZNF621 SGMS1 BICRAL MLLT10 LARS1 AASDHPPT DDX46 BAG2 LRRC8C CREBL2 TNRC6B ETV1 NECTIN3 PM20D2 CDC73 RTN3 DCAF12 APOOL SYNCRIP NKAPD1 MED13 MAT2A TRAPPC6B WASF1 BPNT1 SMURF2 ADAM10 CPNE3 SNRNP48 MSN UGP2 PTPRR KRAS TMTC2 OTULIN EVI2B DSP SP3 ZMYM4 LGALS8 ZDHHC2 KANK2 COQ10B BTBD10 TMEM106B SLAMF7 ABCA1 TXNDC15 CALD1 RBFOX2 RUFY2 CRKL LARP4 SLC3A2 LNPEP UBE3A SGO2 MFAP3 RIT1 NIP7 CYP4V2 SLCO1B3 TM7SF3 AP1AR MAN2A1 GBE1 TRAPPC8 STK38L CCND1 GOLGA7 BMP2K HEXB GPRC5A VGLL3 CDC42BPA DIPK1A CGRRF1 RASA1 NCEH1 ACLY RBM7 POGLUT3 CASP3 FGF5 CAPRIN1 PAFAH1B1 XPR1 ACTN1 MAP2K1 PERP IL1A ZDHHC3 AFF4 ERAP1 BOD1L1 RND3 PTPN12 UBXN4 YAP1 ACVR2A SERP1 MDFIC PIK3C2A DSEL TLCD5 SGPL1 CALM1 SSH1 AKT3 CEP55 MKKS COMMD2 CPD CD302 FAM91A1 TM4SF19 DSG2 IVNS1ABP TAP2 RLIM ARL8B FOXN3 SEH1L PRKAA1 ZBTB10 MCCC2 AGPS SMCHD1 SLC39A6 DERL1 STK17B FCHSD2 SLC22A15 RGMB STK24 TRIP12 TEAD1 NAA15 MMD GGH DDX52 MSMO1 OCIAD1 TM4SF1 SLC10A7 CYLD TM2D2 UBA2 SPOPL PRKACB GALNT2 NANP ZFC3H1 SETD2 VEZF1 RREB1 TFPI GFPT1 ITSN2 TMED2 ATOSA TRA2B GALNT1 NAA25 ADGRG6 KAT2B RDH10 RPS6KB1 FOXK1 QSER1 RAB29 CLIP1 SERINC1 USP15 ST3GAL6 PDLIM5 SLMAP ALG9 FKTN LIMCH1 ITPRID2 HNRNPC KLF4 PLK2 HECA BDP1 BPTF PDCD10 TMEM161B SLC25A46 GSKIP UBE2V1 NCKAP1 ZNF562 ZBTB8A SRGN SRSF3 RB1 CREB3L2 EVI5 BRD2 SCD KCTD20 SPTSSA SPRED1 DOCK9 NQO1 BIRC6 STAG2 GUF1 TJP1 UBE2N PLOD2 HDGF ZNHIT6 CCDC43 NEDD4 UBA6 UFL1 FAM13B RFFL SFXN1 AP4E1 PHLDB2 SAV1 EREG SNX16 ATRX SH2B3 ATP6V1D TMX1 CAMLG CAMSAP2 C6orf89 NFIB MATN2 PALLD STAU2 SREK1IP1 CAP2 SLC39A14 BTG3 CAST CNOT7 FOXP1 SMG1 MAP3K7CL FZD6 CCNI MTF1 SETX PXN EIF4G3 RBM39 ARHGAP5 PALM2AKAP2 FAABTP MCMBP TRIM2 SUV39H2 EIF5A2 SLC41A2 CCNT2 NUP58 GOLT1B CREBZF C5orf15 HSP90B1 PTPN21 WIPF2 SLU7 NXPE3 GALK2 ATP11B SEC23B ANLN IDE SEC63 BZW1 ZNF587 B2M ZDHHC20 SLC35E1 ZNF121 KDM3B F2RL1 NKTR PRSS23 CREBBP ACSL4 MMGT1 AEBP2 GDAP2 ANXA1 SRFBP1 RAB21 MIS18BP1 FHL2 CAPN7 CHD2 UBE4A DDX17 SOCS5 ATRN LGR4 ANKRD1 MRPL35 EIF4G1 ZFP36L1 SLC9D1 CSGALNACT2 DNAJC25 GRSF1 DAG1 PSEN1 DSE STRN3 METAP2 FGFR1OP2 KPNA1 TTL ZFX IDS YY1 F11R TM9SF2 TBC1D4 UGGT1 ETV5 POFUT1 GNAI3 MOAP1 MKRN2 TRIP11 C6orf62 ABHD2 LHFPL6 GMFB NAMPT AHR MBTPS1 NDFIP2 SPTLC1 DARS1 PLAU ZNF639 EPC2 PNRC1 SERINC3 CD9 PTP4A1 HP1BP3 CLINT1 SPIN1 XPO1 FUT4 UBR1 MAML2 BCAT1 DICER1 DCAF16 NAA50 GNPNAT1 RAB33B SLC12A2 HSPA5 BTBD3 SELENOI RER1 CLIP4 ERRFI1 PJA2 KHDRBS1 DST SSB CHRDL1 CLDND1 SEL1L C11orf58 TASOR2 FNTA ULBP2 TRUB1 DYNC1H1 KTN1 IQGAP1 PRCP B3GNT2 PTPRK TMEM156 ERGIC1 CAND1 U2SURP HEG1 APPBP2 IARS2 TAF1B VBP1 ZMPSTE24 CMTR2 CTTNBP2NL OSBPL10 PDHX CKAP4 GLS SFPQ SLC7A2 PPP4R2 SOCS6 TMEM243 EIF4A2 C21orf91 GLO1 HS6ST2 LAMC1 ZDHHC5 ERCC6 CAMK2D GPBP1L1 NRAS AKAP11 PSME4 MAPK6 GOLGB1 UBXN7 ARSJ WARS1 ATP13A3 APLP2 CCN1 PLEKHB2 RAD1 IL7R EIF3E DLG1 CSE1L ZKSCAN1 RNF13 MAP4K3 SS18L1 PDE4D LMBR1 TYW3 KLHL5 SLC30A1 SLC6A6 ZNF644 HNRNPH3 VEGFA BCAP29 C6orf120 ZBTB1 KDELR2 RECK FZD4 TUG1 ACTR2 MORC3 LMAN1 STAU1 TFRC KAT6A SYNJ2BP TMA16 SURF4 ARF1 CALU CD59 AMMECR1L TPP1 SLC49A4 RNF6 FRYL JAK1 DCAF17 ADM COPS2 RBBP9 GNS CCDC186 ZRANB1 CCNY RNF111 SLC26A2 USF3 SLC20A1 GNAS STAT1 HSDL1 LPGAT1 RB1CC1 CHAMP1 TIAL1 CDV3 RAB9A UBE3C PPARA CISD1 TSPYL1 CDC50A TOP2A INPP4B SEPTIN7 CPSF2 USP34 HK2 TOP1 MRPL42 PRDX6 OGFRL1 PPAT CCNG2 SRSF2 PHACTR2 EDIL3 F3 FADS1 PPP1R12A EIF1 AMFR CHMP2B GALNT10 IPO5 AHCYL1 CLCC1 MMADHC FKBP9 TMEM165 HNRNPUL1 AGGF1 MARCHF5 RAB14 HIF1A GLUD1 DNAJB6 FNDC3B SLC33A1 SEC23A GOLGA3 TCEAL9 NRBP2 CDK12 RFK NOLC1 UBE2G1 NCOR1 PPM1A ANXA2 SELENOS ATAD1 GULP1 TRAM1 UBE2R2 DNAJB14 DNAL1 RBM25 EEA1 SLC7A1 VPS36 AMOTL1 CBLL1 FLRT2 NPC1 BRWD3 PTBP3 GOLGA5 PSMA1 KPNA3 SMARCA5 NDRG3 DPP8 RALB SIX4 ZNF146 IFNGR2 TBL1XR1 PDCD6IP SUB1 RAP1A ZCCHC9 RAB8B EGFR LASP1 GTF2H3 UAP1 SLC38A9 SLF2 POC1B ADAM17 ARL5B TFPI2 RNF19A MAP9 CD2AP BCLAF1 LRRC8D ZFR SNX27 FOXN2 OCLN MTCH2 TMEM43 ZNF652 TOR1AIP1 CEP350 MID1 TSPAN6 PICALM PGAP1 CIAO1 TAF7 NT5C3A ATP2C1 MIGA1 TP53BP2 ASXL1 CCDC88A MINDY3 CPOX TSC22D2 NRIP1 TIMP2 CEP97 RHOA SLC7A11 PNO1 TPT1 SLC9A6 ZMYM2 B3GALNT2 C2orf69 ZFYVE16 ATF1 ARPP19 PXDN RLF ITGB1 IARS1 NEDD4L YES1 FSTL1 MACF1 RSL24D1 PRRG1 TMEM184C ZDHHC7 PAK2 PPP6C SLC25A3 ERGIC2 TLK1 MXD1 TXNDC5 SSR3 RNF115 ANXA7 PABPC4 PSAT1 MBNL1 MAD2L1 POGZ VPS4B ERBIN TRPM7 PCYOX1 VPS29 USP9X ANKRD12 ARMCX3 GLRX RAB6A RAPH1 ARFGEF2 MAPK14 SLBP UBTD2 AJUBA TNC XRN1 MAP3K20 FADS2 SLC44A1 ZZZ3 HERC4 TCEAL8 ODR4 SNX30 BET1 BKGD KLHL24 CREBRF FNDC3A HIVEP1 HUWE1 RC3H2 HELZ TMEM87B RALBP1 ANKRD28 FAM107B ANKRD50 IER3IP1 ZNF451 ECHDC1 GSPT1 TXNDC9 ARMC1 RAB7A TNFRSF21 SLC16A7 ZNF664 SLC38A1 TAF13 ZNF148 ROCK1 ANKIB1 UGDH CTR9 STC1 DSTN SREK1 SNAPC1
